Paper: PMC11227707
Source: Rummagene, which extracts columns of genes from supplementary tables. Genes are given as human symbols even where the study used another organism, and not in the table's order.

Column: 13148_2024_Article_1695.nxml-Table_2-Gene
Genes (49): ALPK2, ARID5B, ARSB, CD163, CDNF, CDO1, CHST11, CLIP4, CRIM1, CTDSPL, CTTNBP2, CX3CL1, CYRIB, EBF1, GPR62, ITGB2, ITPRIPL1, KIF26B, LAIR1, LARP4, LIFR, LILRA3, LILRA4, LIMS2, MME, NBEA, NTM, NUP93, PACSIN1, PDLIM1, PMEPA1, PPP2R2B, RAB10, RAB7A, RAI14, RASL10A, RBM5, ROBO3, RUNX2, SORBS1, TGFBR3, TMEM165, UBE2F, UBE2O, UGGT1, UNC93B1, VANGL1, VOPP1, WDR5

Column: 13148_2024_1695_MOESM4_ESM.xlsx-DMRs-Table_S3_Differentially_methylated_regions_identified_in_the_analysis_of_24_inflammatory_breast_carcinomas
Genes (2195): A1CF, ABCA12, ABCC11, ABCC8, ABCC9, ABCG2, ABL1, ABLIM1, ABO, ABR, ABTB2, ABTB3, ACER1, ACHE, ACOT11, ACOT7, ACOX3, ACSBG1, ACSF3, ACTA1, ACTL6B, ACTN1, ACTN2, ACVR1, ACVRL1, ADAM19, ADAM30, ADAMTS12, ADAMTS16, ADAMTS20, ADAMTS3, ADAMTS5, ADAMTS8, ADARB2, ADCY8, ADCY9, ADCYAP1, ADCYAP1R1, ADGRA1, ADGRA2, ADGRB1, ADGRB3, ADGRD1, ADGRG1, ADGRG6, ADGRG7, ADGRL2, ADGRL4, ADK, ADORA1, ADORA2B, ADORA3, ADRA1A, ADRB3, AEBP2, AFAP1, AFMID, AGAP1, AGFG1, AGPAT3, AGR2, AHNAK, AIFM2, AIM2, AJAP1, AKAIN1, AKAP13, AKAP6, AKAP9, AKNA, AKR1B1, AKT3, ALDH3B2, ALKAL1, ALOX15, ALOX5, ALPK3, ALPL, AMH, AMOTL2, ANGPT1, ANK3, ANKDD1B, ANKMY1, ANKRD11, ANKRD44, ANKRD45, ANKS1A, ANKS1B, ANO2, ANPEP, ANXA13, ANXA9, AOC3, AOPEP, AOX1, AP2B1, APBA2, APBB1IP, APCDD1L, APCS, APOA1, APOB, APOBEC3A, APOLD1, ARF1, ARHGAP17, ARHGAP26, ARHGAP27, ARHGAP32, ARHGAP45, ARHGDIB, ARHGEF10, ARHGEF10L, ARHGEF33, ARHGEF38, ARHGEF40, ARHGEF7, ARID1B, ARID3A, ARID3C, ARK2C, ARL3, ARMC2, ARMC9, ARMH4, ARNT2, ARPP21, ARRB1, ASAP1, ASAP2, ASB2, ASB4, ASIC2, ASPG, ATF7IP2, ATG7, ATN1, ATP10A, ATP11A, ATP13A4, ATP13A5, ATP1B1, ATP2B2, ATP2C2, ATP4A, ATP5MC2, ATP8A2, ATXN2, ATXN7L1, AUTS2, AVIL, AVPR1A, B3GNT6, B4GALNT1, BACE2, BACH2, BAIAP2, BAIAP2L1, BANK1, BARHL2, BATF, BBOX1, BBS9, BBX, BCAR1, BCAR3, BCAS1, BCAS3, BCAS4, BCL11B, BCL2L14, BCL3, BCL6B, BEND4, BEST3, BFSP1, BHLHE23, BICD1, BICDL2, BIN1, BIN3, BLNK, BMERB1, BMF, BMP2, BMP7, BMPER, BMPR1B, BOLL, BPIFA1, BPIFB1, BSX, BTBD17, BTLA, BTN1A1, BTNL2, C10orf67, C10orf71, C10orf90, C12orf42, C14orf39, C16orf78, C16orf82, C1QL1, C1QTNF6, C1S, C1orf116, C1orf141, C1orf21, C1orf210, C1orf50, C1orf54, C1orf94, C21orf58, C2CD4D, C2orf76, C2orf81, C4BPA, C4BPB, C6orf132, C8orf34, C8orf88, C9orf152, CA1, CA10, CA3, CAB39L, CABLES1, CACNA1A, CACNA1C, CACNA1D, CACNA1E, CACNA1I, CACNA2D4, CACNG3, CACNG5, CACNG7, CACNG8, CADM2, CADM3, CADPS, CALB1, CALCB, CALN1, CAMK1D, CAMK2B, CAMTA1, CAPN13, CARD11, CARD14, CARS1, CARTPT, CASP14, CASQ2, CASR, CASS4, CASZ1, CATSPERT, CAV2, CBLN1, CBLN4, CBX4, CCBE1, CCDC149, CCDC178, CCDC181, CCDC184, CCDC28B, CCDC33, CCDC8, CCDC80, CCDC81, CCDC85C, CCDC88B, CCDC88C, CCK, CCM2L, CCNY, CD1B, CD1D, CD1E, CD300A, CD34, CD36, CD38, CD40, CD5L, CD6, CD63, CD81, CD82, CD8A, CD9, CDC42BPG, CDC42EP3, CDCP1, CDH13, CDH18, CDH20, CDH23, CDH3, CDH4, CDHR3, CDK2AP1, CDK5R2, CDKL2, CDKN1C, CDO1, CDS2, CDX2, CDYL2, CELF2, CELSR1, CELSR3, CEP112, CEP68, CFAP107, CFAP161, CFAP251, CFAP46, CFAP58, CFTR, CGN, CGNL1, CHAT, CHD5, CHFR, CHGB, CHL1, CHLSN, CHN1, CHRM1, CHRNA3, CHRNA6, CHRNA7, CHRNB1, CHRND, CHST11, CHST3, CHSY1, CHTF18, CIDEA, CIMIP2B, CISH, CKAP4, CLASP2, CLCN1, CLDN10, CLDN11, CLDN4, CLDN6, CLDN8, CLEC11A, CLEC14A, CLEC2L, CLEC4E, CLIC1, CLIP4, CLMB, CLMN, CLN8, CLNK, CLSTN3, CLTA, CLTB, CLU, CLVS2, CLYBL, CMIP, CMKLR1, CMTM7, CMTR1, CNDP1, CNGB1, CNIH3, CNKSR1, CNKSR3, CNMD, CNN1, CNPY1, CNR2, CNRIP1, CNST, COASY, COG2, COL11A1, COL11A2, COL16A1, COL18A1, COL1A1, COL23A1, COL4A2, COL5A2, COL6A6, COL9A1, COL9A2, COLEC11, COLEC12, COLQ, COMT, CORO2A, CORO2B, COX10, COX7A1, COXFA4L2, CPAMD8, CPEB4, CPLX1, CPLX2, CPNE4, CPNE8, CPQ, CPSF4L, CPT1C, CPVL, CPXM1, CPXM2, CR1L, CRACD, CRACDL, CRACR2A, CRADD, CRCT1, CREB3L1, CREB3L2, CRH, CRHBP, CRHR2, CRIP2, CRISPLD2, CRMP1, CRTAC1, CRTAM, CRTC1, CRYBG2, CRYBG3, CRYM, CSF1R, CSGALNACT1, CSK, CSMD1, CSMD2, CSMD3, CTBP2, CTDSP2, CTNNA2, CTNND2, CTPS1, CTSH, CTSK, CUEDC1, CUL4A, CUX1, CUX2, CXCL6, CXCL8, CXCR2, CYB5D2, CYB5R3, CYFIP1, CYFIP2, CYP24A1, CYP26A1, CYP26C1, CYP4B1, CYP4F22, CYSTM1, CYYR1, D2HGDH, DAB1, DACT2, DAPP1, DAW1, DBX1, DBX2, DCC, DCDC2C, DCHS2, DCST2, DDAH2, DDC, DDN, DDR1, DDR2, DEFB118, DEFB121, DEFB124, DEFB132, DEFB134, DEGS1, DENND1A, DENND1C, DENND2A, DENND2B, DERA, DES, DGKA, DGKB, DGKI, DHCR24, DHX32, DHX34, DIP2B, DIP2C, DIPK1A, DISC1, DISP3, DKK3, DLC1, DLG4, DLG5, DLGAP2, DLGAP3, DLK1, DLX4, DMRT1, DMRT2, DMRTA2, DNAAF5, DNAAF9, DNAH1, DNAH14, DNAH17, DNAH7, DNAH9, DNAI3, DNAJA4, DNAJC16, DNAJC17, DNAJC5B, DNAJC6, DNM1, DNM2, DNMT1, DNMT3A, DOC2A, DOCK10, DOCK9, DOK3, DPP10, DPP4, DPP6, DPYD, DPYS, DPYSL2, DRAXIN, DRC4, DRC8, DRD4, DRGX, DSCAM, DSP, DTNA, DUOXA2, DUS1L, DYM, DYNLT5, DYRK1A, DYTN, DZIP1, DZIP1L, EBF1, EBF2, EBF3, ECE1, ECEL1, ECRG4, ECT2L, EDN2, EEF1A2, EEFSEC, EEIG2, EFCAB5, EFCC1, EGF, EGFLAM, EGLN3, EHF, EIF2B5, EIF3E, EIF4A2, EIPR1, ELAVL4, ELF1, ELF5, ELFN1, ELK3, ELMO1, EMCN, EMILIN1, EML2, EMP3, EMX1, ENAH, ENPP2, ENTREP3, EPB41L1, EPHA1, EPHA10, EPHA5, EPHB1, EPHB6, EPHX3, EPS8, EPS8L1, EPSTI1, ERBB2, ERBB3, ERGIC1, ERI3, ERICH6B, ERN1, ERN2, ERRFI1, ESPN, ESR1, ESRRB, ESRRG, ETFBKMT, ETNK2, ETV2, ETV6, EVA1A, EVC2, EVL, EVX1, EXOC6, EXOSC10, EYA2, F2RL3, FAIM2, FAM107A, FAM107B, FAM110A, FAM135B, FAM13C, FAM162B, FAM163A, FAM167A, FAM174B, FAM178B, FAM234B, FAM24A, FAM3B, FAM3D, FAM78A, FAM78B, FANCC, FARP1, FASTK, FAT4, FAXDC2, FBN2, FBRSL1, FBXO40, FCER1A, FCGRT, FCRL1, FCRL3, FERMT3, FES, FEZF1, FEZF2, FFAR2, FGF1, FGF10, FGF14, FGF18, FGF19, FGF5, FGF6, FGFR4, FHAD1, FHIP2A, FHL2, FHL3, FIP1L1, FLNB, FLNC, FLOT1, FLRT2, FLT1, FLT4, FMN1, FMN2, FMNL3, FNDC3B, FNIP2, FOXA2, FOXB1, FOXD1, FOXE1, FOXE3, FOXG1, FOXK1, FOXK2, FOXP1, FOXP4, FOXQ1, FRMD4A, FRMD4B, FSD1, FTO, FXR2, FXYD3, FXYD6-FXYD2, FYB2, FZD10, G6PC1, GAA, GABBR1, GABRA1, GABRA5, GABRA6, GABRB3, GABRG2, GABRR1, GAD1, GAD2, GAL3ST3, GALC, GALNT1, GALNT14, GALNT15, GALNT17, GALNT18, GALNT2, GALNT6, GALNT9, GALR1, GALR3, GAREM2, GAS2, GATA4, GCK, GCSAML, GDA, GDF10, GDF6, GDI2, GDNF, GDPD5, GFI1, GFOD2, GGA2, GGT6, GHSR, GINS3, GIPC2, GJA3, GJD2, GLDN, GLI1, GLI2, GLI3, GLP1R, GLT1D1, GLYATL2, GMDS, GNA13, GNAI2, GNAL, GNG4, GNMT, GON4L, GP2, GP5, GPANK1, GPBAR1, GPC6, GPLD1, GPM6A, GPNMB, GPR150, GPR25, GPRIN1, GPSM3, GRAMD1B, GRAMD1C, GRB10, GRB14, GREB1, GREM2, GRHL2, GRIA4, GRID1, GRIK2, GRIN2A, GRIN3A, GRM1, GRM4, GRM6, GRM7, GRM8, GRP, GSDMD, GSE1, GSG1L, GSN, GSX1, GUCA1A, GUCY2D, GYPC, H2BC5, H4C16, H4C6, H6PD, HABP2, HAS1, HAVCR2, HBM, HCN1, HCN4, HCRTR2, HDAC4, HDAC9, HECW1, HES3, HGD, HHAT, HHEX, HHLA1, HHLA2, HIBCH, HIC1, HIVEP1, HIVEP3, HJV, HLA-DOA, HLA-DQA2, HMCES, HMCN1, HMGA1, HMGCL, HMX2, HNF1B, HOPX, HOXA2, HOXA7, HOXC13, HOXD1, HOXD10, HOXD11, HOXD12, HOXD3, HPCAL4, HPSE2, HRAS, HS3ST1, HS3ST2, HSP90AA1, HSPA12A, HSPA12B, HSPA9, HSPB6, HSPG2, HTR1B, HTR5A, HTR6, HTR7, HTRA3, HTT, HUNK, HVCN1, HYAL1, HYDIN, IBA57, ICAM2, ICOSLG, IDH2, IFFO1, IFFO2, IFI16, IFT140, IGF1, IGF2BP1, IGF2BP2, IGF2BP3, IGFBP6, IGFL4, IGLON5, IHO1, IKZF3, IKZF4, IL17RD, IL18RAP, IL1A, IL1R1, IL1RAP, IL20, IL22RA2, IL23A, ILDR2, ILRUN, IMMP2L, INA, INAVA, INCA1, INPP5A, INPP5B, INPP5D, INSC, INTS3, IP6K3, IQANK1, IQCE, IQGAP3, IQSEC1, IRAG2, IRAK3, IRF2, IRF4, IRF6, IRF7, IRF8, IRX3, IRX4, ISL2, ITGA9, ITGAL, ITGB1BP1, ITGB6, ITIH2, ITK, ITPK1, ITPKA, ITPKB, ITPRID1, ITPRIPL1, IVL, IYD, IZUMO1, IZUMO2, JAG1, JAK1, JAK3, JAKMIP3, JAM3, JAZF1, JCAD, JDP2, JPH3, JPH4, JPT1, JSRP1, KALRN, KANK2, KANK3, KAT8, KBTBD12, KCNA3, KCNA4, KCNA7, KCNAB2, KCNC2, KCNG3, KCNIP4, KCNJ1, KCNJ12, KCNJ15, KCNJ5, KCNJ6, KCNJ8, KCNK12, KCNK17, KCNK2, KCNK9, KCNMA1, KCNN3, KCNN4, KCNQ1, KCNQ2, KCNQ4, KCNS1, KCNS3, KCNT1, KCTD1, KCTD8, KDM2B, KDM4B, KIAA0930, KIAA1217, KIAA1549L, KIAA1614, KIAA1671, KIF12, KIF26B, KIRREL3, KLC1, KLC3, KLF16, KLF6, KLHDC10, KLHDC2, KLHDC8B, KLHL26, KLHL27, KLHL29, KLHL31, KLHL33, KLHL35, KLK2, KNDC1, KREMEN2, KRT15, KRT19, KRT3, KRT4, KRT40, KRT7, KRT8, KRT80, KRTAP3-1, KSR1, L1TD1, L3MBTL2, LAMA1, LAMC2, LAMP3, LARP1, LARP4, LBX1, LCOR, LCP1, LCP2, LCT, LDB2, LDB3, LDLRAD3, LDLRAD4, LEF1, LEP, LEPR, LETM2, LHFPL3, LHFPL4, LHX2, LHX4, LHX6, LHX8, LHX9, LILRA2, LILRB1, LILRB4, LIMA1, LIMCH1, LIMD2, LIMK1, LIMK2, LIMS2, LIN28A, LIPH, LLGL2, LMO2, LMX1A, LMX1B, LONRF2, LPAR5, LPIN3, LPP, LRAT, LRCH1, LRCH4, LRFN1, LRMDA, LRP1, LRP5, LRRC1, LRRC23, LRRC27, LRRC32, LRRC8A, LRRFIP1, LRRN2, LRTOMT, LSAMP, LSM14A, LSP1, LTBP3, LTK, LUZP1, LVRN, LY6G5C, LYNX1, LYPD5, LYPD6, LYPD8, LYRM4, LYST, LZTS2, M1AP, MACF1, MACROD1, MAD1L1, MAEA, MAF, MAGI2, MAJIN, MAL, MALRD1, MAMDC2, MAML1, MAP1A, MAP3K11, MAP3K14, MAP7, MAPK15, MAPK3, MAPKAP1, MARCHF1, MARCHF3, MARK2, MARK4, MAS1L, MAST4, MATN4, MAX, MB, MB21D2, MC2R, MC5R, MCCC2, MCIDAS, MCTP2, MCU, MCUB, MDFI, MDN1, MEAK7, MED20, MEF2D, MEGF6, MEI1, MEIOC, MEIS1, MEIS2, MEOX1, METAP1D, MEX3A, MGAT1, MGAT5B, MGLL, MGMT, MGRN1, MIB2, MICB, MIPEP, MIS18BP1, MKNK1, MKNK2, MKRN3, MLPH, MMEL1, MMP2, MMP25, MMP26, MMP9, MN1, MNX1, MORC1, MORF4L1, MPDZ, MPG, MPPED1, MPRIP, MPZ, MROH1, MROH6, MRPL23, MRPL44, MRTFB, MS4A2, MSI1, MSI2, MT1HL1, MTCL1, MTHFD1L, MTHFR, MTSS1, MTUS1, MUC16, MVB12B, MX2, MXI1, MXRA7, MYBPC1, MYF6, MYH13, MYH7B, MYLK4, MYMK, MYO15B, MYO16, MYO1E, MYO5B, MYOD1, MYOM2, MYORG, MYT1, MYT1L, N4BP1, NAALADL1, NAALADL2, NACAD, NANOS1, NANOS3, NAP1L4, NAV2, NAV3, NBEA, NCALD, NCAM2, NCOA5, NCOR2, NDRG1, NDRG2, NECAB1, NECTIN4, NEDD4L, NEFH, NEFL, NEIL3, NEK6, NET1, NEURL3, NEURL4, NEUROD6, NEUROG1, NEUROG3, NFATC2, NFIA, NHERF2, NHSL1, NHSL3, NIBAN1, NINJ1, NINL, NKAIN2, NKAIN3, NKD1, NKX1-1, NKX2-3, NKX2-6, NKX2-8, NKX3-2, NKX6-1, NLRP1, NLRP3, NLRP4, NLRP9, NMNAT2, NOD1, NOD2, NODAL, NOL4, NOS1, NOSTRIN, NOTCH3, NOTO, NOX4, NPAS4, NPBWR1, NPBWR2, NPHS1, NPR1, NPTX2, NPY, NR1I2, NR2E1, NR3C1, NR5A1, NR5A2, NRG1, NRM, NRN1, NRSN1, NRXN1, NRXN2, NRXN3, NSG1, NSMCE2, NSMF, NTF3, NTM, NTN1, NTRK2, NUAK1, NUCB2, NUDT1, NUP210, NWD1, NXN, NXPH1, NXPH2, NYAP1, OBSCN, OLFM1, OLFM3, OLIG1, OLIG3, ONECUT1, ONECUT2, OPCML, OPN3, OPRM1, OR10A4, OR10K2, OR10T2, OR10X1, OR11A1, OR14C36, OR14I1, OR14J1, OR1A2, OR1C1, OR1M1, OR1R1, OR2B11, OR2G6, OR2H1, OR2I1, OR2L13, OR2M3, OR2M4, OR2T11, OR2Z1, OR51L1, OR52J3, OR56A3, OR5A1, OR5D18, OR5L2, OR6K2, OR6Y1, OR7G2, OR8B4, OR9Q1, OSBPL10, OSBPL5, OSR2, OSTM1, OTOG, OTP, OTUD3, OTX1, OTX2, OVGP1, OVOL1, OXT, P2RY6, P4HA3, PACSIN1, PACSIN2, PADI1, PAFAH1B3, PAK4, PALLD, PAM, PAQR8, PARD3, PARL, PARP15, PARVA, PATE2, PAX1, PAX2, PAX3, PAX5, PAX6, PAX7, PAX9, PBX1, PBX2, PBX3, PCBP3, PCDH1, PCDH17, PCDH7, PCDH8, PCDH9, PCDHB15, PCDHB16, PCDHB5, PCSK5, PCSK6, PCSK7, PDCD11, PDE10A, PDE1B, PDE4D, PDE4DIP, PDE6A, PDE9A, PDGFRB, PDLIM2, PDLIM3, PDPN, PDSS1, PDX1, PDZD2, PEAR1, PERP, PEX11A, PFDN5, PFKFB3, PFKFB4, PFN3, PGAP3, PGAP4, PGC, PGLYRP2, PHACTR1, PHACTR3, PHGDH, PHLDB1, PHOX2A, PHYHIPL, PIEZO1, PIEZO2, PIK3R1, PIK3R3, PIK3R5, PIP5K1C, PITPNM2, PITX1, PITX2, PITX3, PIWIL1, PKIB, PKIG, PKLR, PKMYT1, PKP3, PKP4, PLA2G2A, PLA2G2C, PLA2G4F, PLA2G5, PLA2G6, PLCB2, PLCB4, PLCG2, PLCH1, PLD3, PLD5, PLEC, PLEKHA6, PLEKHA7, PLEKHB1, PLEKHG7, PLEKHN1, PLEKHS1, PLPP4, PLTP, PLXNA4, PLXNB2, PLXNC1, PLXND1, PMEPA1, PMFBP1, PMVK, PNPLA1, PNPLA8, POLR1A, POLR1C, POLR1H, POM121L2, POMC, POR, POU2AF1, POU6F2, PPARD, PPARGC1B, PPFIA4, PPFIBP2, PPP1R12C, PPP1R13L, PPP1R16B, PPP1R18, PPP2R5C, PPP4R4, PRAC1, PRAG1, PRAME, PRB2, PRCP, PRDM13, PRDM14, PRDM16, PRDM2, PRELID3B, PRKACA, PRKAG2, PRKAR1B, PRKCA, PRKCB, PRKCE, PRKCG, PRKCH, PRKCQ, PRKCZ, PRKG2, PRKN, PRLHR, PRLR, PRMT8, PROB1, PROCA1, PROM2, PROX1, PRPH2, PRR15, PRR5, PRR5L, PRRC2A, PRRT1, PRRX1, PRSS27, PSD, PSD3, PSD4, PSMC2, PSMG4, PSORS1C1, PSTPIP1, PTBP3, PTF1A, PTGDR, PTGER4, PTP4A2, PTPN14, PTPN6, PTPRE, PTPRF, PTPRJ, PTPRM, PTPRN, PTPRN2, PTPRR, PTPRS, PTPRZ1, PTS, PUM2, PURG, PWWP2B, PXDN, PXN, PXYLP1, QSOX1, R3HDM4, RAB11FIP1, RAB20, RAB25, RAB27B, RAB40C, RABGAP1L, RABGGTB, RACGAP1, RAD51B, RADIL, RALYL, RAPGEF2, RAPGEF5, RARA, RARRES1, RASAL2, RASEF, RASGEF1A, RASGRF1, RASGRP3, RASGRP4, RASL10A, RASSF5, RASSF6, RAX, RBBP8NL, RBFOX1, RBFOX3, RBM20, RBM26, RBM47, RBMS1, RBPJL, RBPMS, RCC1, RCCD1, RCN1, RCOR1, REC8, REEP6, REG1A, REG3A, RESP18, RETNLB, RFTN1, RFTN2, RFX1, RGL1, RGL3, RGS12, RGS17, RGS22, RGS7, RGS9BP, RHOBTB3, RHOH, RILPL1, RIMBP2, RIMS1, RIMS3, RIMS4, RIPOR2, RIPOR3, RNF111, RNF130, RNF144A, RNF150, RNF214, RNF216, RNF220, RNF222, RNF223, RNF32, RNF39, ROBO1, ROBO2, ROBO3, RORB, RPH3A, RPL22, RPL37A, RPS6KA1, RPTOR, RREB1, RTN1, RTN4RL1, RUFY3, RUNX1, RUNX2, RUNX3, RUSC2, RUVBL1, RXFP3, RXRB, RYR1, RYR2, S100A14, S100A4, S100A8, S100P, SACK1A, SACK1E, SACK1F, SACK1H, SACS, SAE1, SALL2, SAMD12, SAMD13, SASH1, SBF2, SBK2, SBSPON, SCAMP5, SCG3, SCG5, SCN11A, SCN2B, SCNN1D, SCRT1, SCYL3, SDC1, SDCCAG8, SDHD, SDK1, SDK2, SEC14L5, SECTM1, SELENBP1, SEMA3C, SEMA4A, SEMA4B, SEMA6C, SEMA6D, SEPTIN9, SERGEF, SERPINB11, SERPINB13, SERPINB2, SERPINB5, SERPINB7, SERPING1, SERPINH1, SERTAD2, SERTAD4, SET, SEZ6L2, SF3B3, SFN, SFRP1, SFTPC, SFXN5, SGIP1, SGK1, SGMS1, SH2B3, SH2D4A, SH3BP4, SH3D19, SH3GL3, SH3PXD2A, SH3RF3, SHANK1, SHANK2, SHISA9, SHROOM3, SIGLEC15, SIM2, SINHCAF, SIPA1, SIPA1L1, SIPA1L3, SIRPA, SIRPB1, SIRPG, SIX1, SIX3, SKI, SKOR1, SKOR2, SLC10A4, SLC10A5, SLC11A2, SLC12A4, SLC12A5, SLC12A8, SLC16A3, SLC16A7, SLC17A6, SLC17A9, SLC18A1, SLC19A1, SLC1A2, SLC1A7, SLC20A2, SLC22A2, SLC22A23, SLC22A3, SLC22A5, SLC22A8, SLC23A2, SLC25A25, SLC26A4, SLC26A9, SLC2A1, SLC2A14, SLC2A3, SLC2A5, SLC2A9, SLC30A3, SLC30A4-AS1, SLC32A1, SLC35D4, SLC35F3, SLC35F4, SLC37A3, SLC38A1, SLC38A10, SLC38A4, SLC38A8, SLC39A8, SLC43A3, SLC44A2, SLC45A4, SLC4A10, SLC4A4, SLC52A3, SLC5A2, SLC5A6, SLC5A7, SLC5A9, SLC67A1, SLC6A18, SLC6A2, SLC6A3, SLC6A5, SLC75A1, SLC7A2, SLC8A3, SLC9A3, SLCO3A1, SLFN12L, SLIRP, SLIT2, SLITRK1, SLITRK5, SMAD3, SMG6, SMIM17, SMOC2, SMPD3, SMYD4, SNAP91, SNCA, SNTG1, SNTG2, SNX8, SOCS2, SOD3, SORBS1, SORBS2, SORCS2, SOX1, SOX14, SOX17, SOX6, SP5, SP9, SPACA7, SPAG6, SPARC, SPARCL1, SPATA18, SPATA19, SPDEF, SPEG, SPINK2, SPOCK1, SPOCK2, SPON1, SPP2, SPRED2, SPRED3, SPRY1, SPRY2, SPSB4, SPTB, SPTBN1, SPTBN4, SRC, SRCIN1, SREBF1, SRGAP1, SRGN, SRL, SRRM4, SSH1, SST, SSTR1, ST18, ST20-MTHFS, ST3GAL4, ST6GALNAC6, ST8SIA3, ST8SIA6, STAG1, STAG3, STAMBP, STAP2, STARD13, STAT5A, STIM1, STK3, STK32C, STMN2, STMND1, STON1-GTF2A1L, STOX2, STRN4, STX7, SUFU, SULT2A1, SULT2B1, SUN1, SV2A, SVIL, SVOPL, SYBU, SYCN, SYCP1, SYCP2, SYMPK, SYN2, SYN3, SYNDIG1, SYNDIG1L, SYNE1, SYNE2, SYNGR3, SYNPO, SYNPO2L, SYNPR, SYT10, SYT12, SYT14, SYT3, SYT6, SYT8, SYTL1, SYTL2, SYTL3, TAC1, TACC1, TACC2, TAFA1, TAFA2, TAGLN, TAMALIN, TANC1, TAOK1, TBC1D14, TBC1D16, TBC1D22A, TBCA, TBCD, TBKBP1, TBL1XR1, TBX15, TBX18, TBX20, TBX4, TBX5, TBXT, TCAF1, TCERG1L, TCF12, TCF20, TCF24, TCF4, TCF7L1, TCHHL1, TDRD10, TDRD12, TEAD1, TEAD3, TECPR2, TECR, TECTA, TEK, TENM2, TENM3, TENM4, TENT4A, TERF2, TERF2IP, TERT, TET1, TEX14, TEX264, TEX36, TFAP2A, TFAP2B, TFAP2D, TFB2M, TFF1, TG, TGFB1I1, THADA, THBS4, THSD4, TIFAB, TIGD3, TIGIT, TJP1, TJP3, TK2, TLX2, TLX3, TM4SF4, TMCO1, TMEM116, TMEM123, TMEM132B, TMEM132C, TMEM132D, TMEM179, TMEM184A, TMEM184B, TMEM192, TMEM196, TMEM200A, TMEM220, TMEM240, TMEM268, TMEM40, TMEM45A, TMEM51, TMEM63A, TMEM79, TMEM9, TMEM94, TMPRSS11E, TMPRSS13, TMPRSS3, TMPRSS6, TMT1A, TNFAIP6, TNFRSF10D, TNFRSF1B, TNFRSF8, TNFSF8, TNK1, TNK2, TNN, TNNT3, TNR, TNS1, TNXB, TOR4A, TOX, TOX2, TP53, TPCN1, TPD52, TPH2, TPM3, TPO, TPRG1, TRAF5, TRAIP, TRAK1, TRAM2, TRAPPC9, TRDN, TRERF1, TRH, TRIM14, TRIM15, TRIM27, TRIM29, TRIM54, TRIM59, TRIM71, TRIM72, TRIML1, TRIO, TRIT1, TRPM1, TRPS1, TRPV3, TSC22D1, TSC22D4, TSHZ2, TSPAN13, TSPAN4, TSPAN8, TSPAN9, TSSK6, TST, TTBK1, TTC22, TTC34, TTC39C, TTC6, TTC9, TTLL11, TTLL8, TTYH1, TTYH2, TULP1, TUT7, TWIST1, TXNRD1, TYR, UBAC2, UBASH3B, UBE2G1, UBE2O, UBXN10, UBXN11, UEVLD, UGT3A1, UMAD1, UMODL1, UNC13C, UNC5B, UNC5D, UNC93A, UPF1, UQCRFS1, URAD, USH2A, USP29, USP40, USP42, USP44, UTF1, UTP11, VAMP5, VAMP8, VANGL1, VAT1, VAV2, VAV3, VAX1, VCAN, VEGFB, VGLL2, VGLL4, VIPR2, VN1R4, VPS13D, VSTM2B, VSX1, VSX2, VTI1A, VWA5B1, VWA7, VWDE, WBP1L, WDFY4, WDR25, WDR70, WDR86, WFDC10B, WFIKKN2, WHRN, WIPF3, WNK4, WNT3, WNT3A, WNT5A, WNT5B, WNT6, WNT7B, WRAP73, WSCD2, WT1, WWP2, XAB2, XAF1, XDH, XKR4, XXYLT1, XYLT1, YARS1, YBEY, YIPF7, YPEL3, ZACN, ZAR1, ZBTB20, ZBTB35, ZBTB45, ZBTB46, ZBTB7A, ZC3H12A, ZC3H12D, ZC3H4, ZC3H7A, ZCCHC14, ZDHHC1, ZDHHC14, ZDHHC24, ZEB2, ZFHX3, ZFHX4, ZFP2, ZFP42, ZFP64, ZFPM2, ZFYVE21, ZG16B, ZIC1, ZIC4, ZIC5, ZIK1, ZIM3, ZMIZ1, ZMYND8, ZNF106, ZNF215, ZNF274, ZNF280B, ZNF280D, ZNF282, ZNF507, ZNF521, ZNF534, ZNF536, ZNF578, ZNF729, ZNF775, ZNF787, ZNRF1, ZNRF2, ZP1, ZPBP2, ZSCAN12, ZSCAN18, ZSCAN23, ZSCAN5C, ZYX, ZZZ3

Column: 13148_2024_1695_MOESM6_ESM.xlsx-Table_S2-Unnamed_1
Genes (316): ACER1, ACOT11, ACSL6, ACTL6B, ACVR1, AIM2, AJAP1, AKR1B1, ALDH5A1, ALPL, ANGPTL2, ANKRD45, ANXA9, ARHGEF25, ATP5MC2, ATP8A2, BARHL2, BCL2, BDNF, BHMT, BNC1, BPI, C1QTNF5, CA3, CACNA1A, CADPS, CARD11, CARTPT, CATSPERT, CAVIN3, CBLN4, CCDC178, CCDC181, CCDC8, CCND1, CD248, CD300E, CD40, CDKN1C, CDO1, CDX2, CFAP45, CHL1, CLDN15, COL11A1, COX7A1, CPLX2, CPT1C, CPXM1, CRCT1, CRH, CTSA, CTSG, CXCL6, CYGB, CYP24A1, CYP3A43, DAB1, DAPP1, DDAH2, DEFB118, DEFB119, DEGS1, DES, DGKI, DMBT1, DNASE1L2, DOCK2, DPP6, DPYS, DRD2, DYNLT5, EBF1, EHF, EMILIN1, ENPP2, EPB41L1, EPHA5, EPSTI1, EVC2, EVX1, F2RL3, FAIM2, FAM135B, FAM222A, FAM43B, FAXDC2, FBN2, FCGRT, FERD3L, FFAR2, FGF2, FGF6, FGFR1, FLG, FLT4, FOXG1, FSD1, FSHB, GAD2, GAL3ST3, GALNT17, GALR1, GATA4, GDA, GDF10, GHSR, GLP1R, GNG4, GPLD1, GPR150, GPR25, GRM1, GRM6, GUCY2D, HAND2, HBQ1, HCN1, HCN4, HHIP, HLA-G, HMGCL, HNF1B, HOXA4, HOXA9, HOXD10, HOXD12, HOXD8, HOXD9, HPSE2, HS3ST2, HSPA12B, HSPA2, HSPB6, IL23A, INA, ISL1, IVL, IZUMO2, JPH4, KCNA2, KCNA3, KCNA4, KCNA6, KCNAB3, KCNE3, KCNG3, KCNN3, KCNS2, KIF5A, KISS1, KL, KLK2, KRT4, LAMA1, LEFTY2, LEP, LILRA2, LPA, LRRC3, LSAMP, LTC4S, LYPD5, MACF1, MACROH2A1, MAMDC2, MAPK13, MFAP4, MPI, MSC, MYH1, MYOD1, MYT1, NDRG2, NEBL, NEFH, NEFM, NELL1, NETO1, NEUROD1, NEUROG3, NID2, NKX6-2, NMBR, NOX4, NPAS4, NPTX2, NPY, NR2E1, NRN1, NRSN1, OPRM1, OR12D3, PAQR9, PAX3, PAX4, PAX9, PCDH8, PCDHA13, PCDHB15, PCDHGA12, PCSK1, PDE9A, PDGFRB, PDLIM2, PDPN, PENK, PGC, PHOX2A, PLA2G2A, PLAT, PLD5, PODN, POU4F2, POU4F3, PRAC1, PRDM14, PRG2, PRG3, PRKAR1B, PRKCB, PRKCG, PRLHR, PRSS55, PSKH2, PTGDR, PTPRN, PTPRN2, PTPRR, RAB37, RARRES2, RASGRP3, RASSF1, RAX, REG1B, REG3A, REPIN1, RFTN2, RGS17, RIMBP2, RNF220, RSPH9, S100A3, S100A5, SALL3, SARM1, SCG5, SCN2B, SCRT1, SEC31B, SERPING1, SFRP2, SHANK2, SIRPB1, SLC12A5, SLC18A3, SLC19A1, SLC22A3, SLC35G2, SLC38A4, SLC5A7, SLC6A3, SNCAIP, SOAT2, SOCS2, SOX14, SPAG6, SPARC, SPDEF, SPP2, SST, SSTR4, ST8SIA5, STMN2, STX1B, SV2A, SYDE1, SYN2, TAL1, TAL2, TBX21, TBXT, TCERG1L, TGFBI, TINAG, TLX3, TMEM204, TNFRSF10D, TNFRSF1B, TNNI3, TOX2, TRHR, TRPM3, TRPV6, TUBB6, UNC5CL, UTF1, VGLL2, VSX1, VSX2, VTCN1, WRAP73, WRN, WT1, XAF1, XDH, ZFP41, ZFP42, ZNF154, ZNF177, ZNF22, ZNF540, ZNF560, ZNF574, ZNF660, ZNF804A
